Source: Rummagene, which extracts columns of genes from supplementary tables. Genes are given as human symbols even where the study used another organism, and not in the table's order.

Genes (7): CD82, MMP11, ST7, SDCBP, CRYBG1, FUT1, DENND2B
Column: AEM.02716-18.nxml--Sequence_type
Caption: Supplemental file 2

Genes (6): MMP11, SDCBP, CD82, ST7, CRYBG1, DENND2B
Column: AEM.02716-18-sd002.xlsx-Supplementary_material-Unnamed_14
Caption: Supplemental file 2

Paper: PMC6450020
